Paper: PMC11641803
Gene lists read by software from the paper's tables and supplementary files (Rummagene). Names were converted to human gene symbols, whatever the organism studied; row order is not kept.

Column: ijms-25-13069.nxml-Table_1-Gene
Genes (6): ACOX1, SCD, CPT1A, FASN, SREBF2, CROT
